Gene lists read by software from the paper's tables and supplementary files (Rummagene). Names were converted to human gene symbols, whatever the organism studied; row order is not kept.

Genes (1918): AARS1, AASS, ABCA1, ABCC9, ABCD3, ABCE1, ABCF1, ABCF3, ABHD17A, ABI3BP, ABLIM1, ABR, ABTB3, ACAA1, ACACA, ACADM, ACADSB, ACAN, ACAP1, ACAP2, ACBD5, ACIN1, ACO1, ACO2, ACOT7, ACOT8, ACOT9, ACSF3, ACTBL2, ACTL6A, ACTN1, ACTN4, ACTR10, ACTR1A, ACTR5, ACVRL1, ACY1, ADA2, ADAMTS8, ADAR, ADCY4, ADGRL2, ADHFE1, ADNP, AEBP1, AFDN, AFP, AGAP1, AGL, AGO1, AGO3, AGPAT1, AIDA, AIFM1, AK3, AKAP17A, AKAP8, AKAP9, AKR1A1, AKR1B1, AKT1S1, AKT2, ALCAM, ALDH18A1, ALDH1B1, ALDH1L2, ALDH7A1, ALOX15, ALS2, AMBP, AMDHD2, AMER2, AMOTL1, ANAPC5, ANGPT1, ANGPTL1, ANGPTL2, ANK2, ANK3, ANKHD1, ANKIB1, ANKRD27, ANKRD29, ANKRD50, ANKS1A, ANP32B, ANP32D, ANXA11, ANXA6, ANXA7, ANXA8, AP1B1, AP1G1, AP2A1, AP2A2, AP2M1, AP3B1, AP3S2, APBB1IP, APC2, APEX1, APOA5, APPL1, ARAP1, ARF6, ARFGEF1, ARFGEF2, ARFIP1, ARHGAP10, ARHGAP22, ARHGAP26, ARHGAP5, ARHGAP6, ARHGEF10L, ARHGEF11, ARHGEF12, ARHGEF2, ARHGEF25, ARHGEF26, ARHGEF40, ARHGEF6, ARHGEF7, ARID1A, ARID1B, ARID4A, ARID4B, ARIH1, ARIH2, ARL3, ARL6IP5, ARL8A, ARL8B, ARMCX2, ARMCX3, ARPC1A, ARPIN, ARSJ, ASH2L, ASNS, ASPH, ASPN, ASS1, ATAD1, ATG2B, ATG5, ATL1, ATL2, ATM, ATP11A, ATP11B, ATP11C, ATP13A1, ATP1B1, ATP2A2, ATP2B1, ATP2B4, ATP5F1A, ATP5F1B, ATP5F1C, ATP5MK, ATP5PB, ATP6V0A1, ATP6V1A, ATP6V1E1, ATP6V1H, ATR, ATRX, ATXN10, ATXN2L, AVIL, AVL9, B4GALNT1, BAG6, BAHCC1, BAZ1B, BBS7, BCAP31, BCAS3, BCKDK, BCR, BCS1L, BET1L, BICD2, BIN1, BIRC6, BLTP2, BLTP3B, BLZF1, BMP2K, BORA, BORCS6, BORCS7, BPNT2, BPTF, BRCC3, BRD3, BRD9, BRIP1, BRIX1, BTBD6, BTBD8, BTF3L4, BUB3, BYSL, C14orf180, C15orf61, C1GALT1, C2orf42, C9, C9orf72, CACNA2D1, CACNA2D2, CAD, CADM1, CALCOCO1, CALD1, CAMK1, CAMK1D, CANT1, CANX, CAPN5, CAPNS1, CAPRIN1, CARD10, CARS1, CASK, CASKIN2, CASP1, CASP14, CASS4, CBX5, CC2D1A, CC2D2A, CC2D2B, CCAR1, CCAR2, CCDC126, CCDC186, CCDC22, CCDC50, CCDC6, CCDC88B, CCDC91, CCDC93, CCNK, CCNY, CCT4, CCT6B, CD163, CD34, CD55, CD59, CDC16, CDC23, CDC37, CDC37L1, CDC40, CDC42BPA, CDC42BPB, CDC5L, CDC73, CDH1, CDH11, CDH13, CDH2, CDH5, CDK14, CDK4, CDKAL1, CDKN1C, CDKN2AIP, CDON, CELF2, CEP120, CEP128, CEP170, CEP192, CFL2, CFP, CGAS, CGNL1, CHCHD3, CHD2, CHD4, CHD8, CHD9, CHERP, CHGA, CHL1, CHMP3, CHMP4A, CHMP4B, CHMP6, CHMP7, CHN2, CHORDC1, CHPF, CHST11, CHST14, CIAO2B, CISD1, CKB, CKM, CLASP1, CLASP2, CLCA1, CLCN6, CLDN5, CLIC4, CLIC5, CLIP1, CLIP2, CLK3, CLOCK, CLPB, CLPP, CLTC, CLUH, CMPK2, CMTR1, CNIH4, CNN1, CNNM4, CNOT1, CNOT10, CNOT3, CNOT7, CNTN1, COG2, COG4, COG5, COG6, COL12A1, COL14A1, COL1A1, COL5A1, COL6A2, COL6A3, COLEC12, COLGALT1, COMMD2, COMMD4, COMP, COMT, COPA, COPB1, COPB2, COPS7A, COPS8, CORO1C, CORO2B, CORO6, COX6C, CPE, CPSF2, CPXM1, CPXM2, CRABP1, CRBN, CRCP, CRP, CRTC3, CRYAB, CRYBG3, CRYL1, CRYZ, CSDE1, CSNK2A1, CSNK2A2, CSPG4, CST3, CSTF1, CSTF3, CTBP1, CTDNEP1, CTDSPL, CTIF, CTNNA1, CTNNB1, CTNND1, CTR9, CTSB, CTSL, CTTN, CUL1, CUL3, CUL4B, CUL5, CUL7, CUTA, CUX1, CYB5A, CYC1, CYFIP1, CYGB, CYP2U1, CYRIA, CYTH2, CYTH4, DAB2, DAG1, DARS1, DAZAP1, DBI, DBN1, DCAF1, DCAF7, DCAF8, DCHS1, DCK, DCLK1, DCN, DCP1B, DCTN1, DCTN3, DCUN1D3, DDC, DDI2, DDR1, DDX1, DDX17, DDX18, DDX19B, DDX23, DDX41, DDX46, DDX5, DDX6, DEF6, DENND1A, DENND2A, DENND6A, DGKB, DGKH, DGKZ, DGUOK, DHDH, DHX15, DHX29, DHX30, DHX36, DHX38, DHX40, DHX8, DIAPH2, DIP2B, DIS3, DIS3L2, DLAT, DLC1, DLG1, DLGAP4, DMAP1, DMD, DMXL1, DNAH11, DNAJA1, DNAJA2, DNAJC2, DNAJC3, DNAJC7, DNM1, DNM2, DNMT1, DOCK1, DOCK10, DOCK11, DOCK4, DOCK7, DOHH, DOP1B, DPEP2, DPH5, DPH6, DPP4, DPT, DPYS, DPYSL2, DPYSL3, DRG2, DSG1, DSG2, DSN1, DST, DTD1, DUS2, DUT, DYM, DYNC1H1, DYNC1I1, DYNC1I2, DYNC1LI1, DYNC2H1, DYRK1B, DYSF, EBNA1BP2, ECPAS, EDC4, EDEM1, EDNRA, EEA1, EED, EEF1B2, EEF1D, EEF1E1, EEF2, EEFSEC, EEPD1, EFCC1, EFL1, EFR3A, EFR3B, EFTUD2, EGFR, EGLN1, EHBP1, EHBP1L1, EHD4, EHMT2, EIF1AX, EIF2AK4, EIF2B2, EIF2B4, EIF2D, EIF2S1, EIF3A, EIF3D, EIF3H, EIF3I, EIF3J, EIF3K, EIF3L, EIF3M, EIF4A2, EIF4A3, EIF4B, EIF4E, EIF4ENIF1, EIF4G1, EIF4G2, EIF4G3, EIF4H, EIF5, EIF5B, EIPR1, ELAPOR2, ELAVL1, ELMO1, ELMO2, ELMO3, ELMOD2, ELP3, EMC1, EMC3, EMD, EML1, ENO3, ENPEP, ENPP1, EPB41L1, EPB41L3, EPHA3, EPHB2, EPHB4, EPHX1, EPHX2, EPRS1, EPS15L1, ERC1, ERCC3, ERLEC1, ERLIN1, ERO1A, ERP44, ESRRB, ETFDH, EVC2, EVL, EVPL, EXOC1, EXOC3, EXOC4, EXOC5, EXOC6, EXOC6B, EXOC8, EXOSC10, EXOSC6, EXOSC7, F12, F8A1, FAF2, FAM114A1, FAM177A1, FAM20B, FAM91A1, FAP, FARP1, FARSA, FASTKD4, FAT4, FBLN1, FBN1, FBN2, FBN3, FBXL7, FBXO21, FBXO9, FCGR3B, FCHO2, FCHSD1, FECH, FEM1A, FER, FES, FGD4, FHOD1, FIBP, FIG4, FILIP1L, FKBP14, FKBP2, FKBP3, FKBP4, FKBP5, FKBP9, FLAD1, FLCN, FLII, FLNA, FLNB, FLNC, FLOT1, FLT4, FMNL2, FMNL3, FMO1, FMOD, FNBP1, FNDC1, FNDC3A, FNTA, FNTB, FOXK2, FRK, FRYL, FSTL1, FTCD, FTO, FTSJ3, FUBP1, FUBP3, FUT8, FXR1, FYB1, FYN, G3BP2, GAB1, GABARAP, GABARAPL1, GALE, GALNS, GAN, GANAB, GARRE1, GAS7, GBA1, GBF1, GCAT, GCC1, GCC2, GCDH, GDF15, GEMIN5, GFM1, GFM2, GFPT1, GFPT2, GGA2, GGPS1, GIT2, GLG1, GLIPR2, GLT8D1, GLUD1, GMPS, GNA11, GNAI2, GNAS, GNE, GNG2, GNL2, GOLGA3, GOLGA4, GOLGA7, GOLGB1, GOLM1, GOSR1, GPAM, GPC1, GPC4, GPC6, GPCPD1, GPHN, GPLD1, GPM6A, GPR107, GPRASP2, GPS1, GPSM1, GPX4, GRIPAP1, GRK6, GRSF1, GTF2B, GTF2F2, GTF2H4, GTF2I, GTPBP1, GUCY1A1, GUCY1A2, GUCY1B1, GUCY2C, GYS1, H1-2, H1-5, H4C1, HACE1, HADHA, HAL, HAT1, HBE1, HBP1, HDLBP, HEATR5A, HEATR5B, HELZ, HERC2, HERC4, HEXIM1, HGS, HIC1, HIRA, HLA-DQB1, HMCN1, HMGA1, HMOX1, HNRNPA2B1, HNRNPA3, HNRNPD, HNRNPH1, HNRNPH2, HNRNPH3, HNRNPK, HNRNPLL, HNRNPR, HNRNPU, HNRNPUL2, HOOK3, HSF1, HSP90AB1, HSP90B1, HSPA12A, HSPA12B, HSPA14, HSPA1L, HSPA4L, HSPA9, HSPB1, HSPG2, HUWE1, IARS2, ICOSLG, IDE, IDH3A, IDH3B, IFIH1, IFT122, IFT140, IFT20, IFT70A, IFT74, IGBP1, IGDCC3, IGDCC4, IGF2BP2, IGF2BP3, IGFBP1, IGFBP2, IGFBP6, IGLL1, IGSF3, IKBIP, IKBKG, IL16, IL6ST, ILF2, ILF3, ILK, ILKAP, IMMT, ING1, INPP5A, INPP5F, INTS10, INTS2, INTS3, INTS4, INTS5, INTS6, INTS6L, INTS7, INTS9, IPO11, IPO13, IPO5, IPO9, IQGAP1, IRAG2, IREB2, ISCA2, ISCU, ISG20L2, IST1, ITCH, ITGA1, ITGA11, ITGA3, ITGA7, ITGAV, ITGB4, ITPA, ITPR1, ITPR3, ITSN1, ITSN2, JAK1, JAML, KARS1, KAT5, KCNAB2, KCNQ3, KCTD9, KDM1A, KDM2B, KDM5A, KDSR, KERA, KHDRBS1, KHDRBS3, KHSRP, KIAA1755, KIAA2013, KIF13B, KIF16B, KIF1A, KIF1B, KIF3A, KIF7, KIFBP, KIN, KLC1, KLC4, KLHDC2, KLHL11, KMT2D, KPNA2, KPNA3, KRAS, KRT9, KRTDAP, KTN1, LACTB, LAMA3, LAMA4, LAMB1, LAMC1, LAMTOR5, LARP1, LATS1, LCMT1, LEMD3, LENG8, LETM1, LGALS3BP, LIMCH1, LIN7A, LIN7C, LIPG, LLGL1, LLGL2, LMAN1, LMAN2, LMCD1, LMF2, LMNA, LOC102723407, LONP1, LPIN3, LRCH3, LRP6, LRRC1, LRRC8A, LRRK1, LTBP1, LUZP1, LYST, LYVE1, LZTS2, MACF1, MACROH2A2, MADD, MAF1, MAGI3, MAGT1, MALSU1, MAN1A2, MAOA, MAOB, MAP1A, MAP1B, MAP2K6, MAP3K5, MAP4K5, MAP7D3, MAPK1, MAPKAP1, MARK1, MARK2, MARK3, MAT2A, MATN3, MB, MBD2, MBL2, MBLAC2, MBOAT2, MCAM, MCC, MCCC1, MCFD2, MCM2, MCM3, MCM4, MCM6, MCM7, MCRIP1, MCUR1, MDC1, MDH2, MDN1, ME1, MED14, MED18, MED23, MED24, MED4, MEF2D, MEMO1, MEN1, MERTK, MESD, MEST, MET, METAP1, METTL13, METTL16, MFAP4, MFF, MGAM, MGAT2, MIA3, MICAL1, MICAL2, MICAL3, MICU2, MICU3, MID1, MIEF1, MIER1, MIF, MINDY2, MINK1, MKLN1, MKRN2, MMAA, MMP14, MMP16, MMP19, MMP2, MMS19, MMUT, MOCS2, MOCS3, MON2, MORC4, MOSPD1, MOSPD2, MPDZ, MPHOSPH6, MPP2, MPRIP, MRC1, MRPL12, MRPL13, MRPL37, MRPS10, MSANTD2, MSH2, MSH3, MSH6, MSL3, MSLN, MTA2, MTA3, MTCH1, MTCL2, MTHFD1L, MTHFD2, MTMR10, MTMR3, MTMR6, MTR, MTX1, MVB12B, MYH11, MYH7, MYL9, MYLK, MYO10, MYO18A, MYO18B, MYO1B, MYO1C, MYO1E, MYO9A, MYOF, MYZAP, NAA16, NAA30, NAA35, NAA50, NAALAD2, NACA, NADK2, NAP1L4, NAP1L5, NARS1, NASP, NAT10, NATD1, NBAS, NBEA, NBEAL1, NCALD, NCAM1, NCBP1, NCBP2, NCDN, NCK1, NCKAP1, NCKIPSD, NCOA5, NCOR2, NCS1, NDUFA10, NDUFA6, NDUFAB1, NDUFB6, NDUFS1, NDUFS2, NDUFS3, NEB, NEDD4, NEFL, NEFM, NEK7, NELL2, NEMF, NEXN, NF1, NFATC1, NFATC2, NFIA, NFIX, NFKB1, NID1, NID2, NIPBL, NKRF, NLN, NNT, NOL11, NONO, NOP56, NOP58, NOS1AP, NPLOC4, NPR1, NR2C2, NR3C1, NR3C2, NRM, NRP1, NRP2, NSD3, NSFL1C, NSMCE1, NSUN2, NT5E, NTAN1, NUB1, NUCB2, NUCKS1, NUCLEOLIN, NUDC, NUDT2, NUDT3, NUDT4, NUMA1, NUP107, NUP133, NUP160, NUP188, NUP214, NUP37, NUP43, NUP62, NUP85, NUP93, NUTM1, NXF1, NXN, OAS1, OCRL, ODR4, OGA, OGDH, OGFOD3, OGT, OLA1, OLFML2A, OPTN, ORAI1, OSBP, OSBPL10, OSBPL1A, OSBPL2, OSBPL8, OSBPL9, OTUB1, OTUD4, OTUD6B, OTULIN, OVGP1, OXR1, P4HA1, PABPC1, PACS1, PAK4, PALLD, PALM, PALM2AKAP2, PALMD, PAM, PANK4, PAPOLA, PAPSS1, PARD3B, PARN, PARP1, PARP9, PAXBP1, PBRM1, PCBD1, PCBP1, PCBP2, PCCB, PCDH1, PCDH18, PCDHGC3, PCIF1, PCNA, PCYOX1, PCYT2, PDCD11, PDCD4, PDE10A, PDE2A, PDGFRA, PDGFRB, PDHA1, PDIA4, PDLIM7, PDS5A, PDS5B, PDXK, PDXP, PEAK1, PELO, PEX5, PF4, PFDN6, PFKFB2, PFKFB3, PFKM, PGM1, PGM3, PGM5, PGPEP1, PGRMC2, PHEX, PHF14, PHF5A, PHF6, PHKA1, PHKB, PHLDB1, PHLDB2, PHOSPHO1, PI15, PI4K2A, PIBF1, PICK1, PIGK, PIGT, PIK3C2A, PIK3C2B, PIK3C3, PIK3CG, PIK3R4, PIKFYVE, PIP, PIP4K2C, PITRM1, PKHD1L1, PKN1, PLA2G7, PLAAT3, PLCB1, PLCB3, PLCB4, PLCL2, PLCXD3, PLD1, PLD2, PLEC, PLEKHA5, PLEKHG3, PLEKHG5, PLEKHO2, PLOD3, PLS3, PLXDC2, PLXNA1, PLXNB2, PLXNC1, PLXND1, PNPLA6, PNPT1, PODN, POGLUT2, POLA1, POLD1, POLR1B, POLR1C, POLR2A, POLR2B, POLR2C, POLR2E, POLR2G, POLR3A, POLR3H, POMGNT1, POR, POSTN, PPA2, PPFIBP1, PPID, PPIH, PPL, PPM1B, PPM1G, PPP1R12A, PPP1R12C, PPP1R18, PPP1R21, PPP1R7, PPP1R8, PPP1R9B, PPP2R1A, PPP2R2A, PPP2R5B, PPP2R5C, PPP2R5D, PPT1, PRDX3, PRDX4, PRELP, PRKAA1, PRKAA2, PRKAB2, PRKACA, PRKACB, PRKACG, PRKAG1, PRKAR2A, PRKCA, PRKCE, PRKD1, PRKG1, PRPF19, PRPF3, PRPF31, PRPF4, PRPF6, PRPF8, PRTN3, PRUNE2, PSD3, PSIP1, PSMC5, PSMD12, PSMD13, PSMD7, PSME3, PSME4, PTBP1, PTCH1, PTEN, PTGES3, PTGR1, PTK2, PTK2B, PTMA, PTMS, PTPN13, PTPN14, PTPN23, PTPN7, PTPRA, PTPRD, PTPRG, PTPRK, PTRHD1, PUF60, PUM3, PURA, PUS7, PWP1, PXDN, PXDNL, PXK, PXN, PYCR2, PYGB, PYGM, PZP, QSER1, QTRT1, RAB10, RAB11A, RAB11B, RAB11FIP4, RAB12, RAB13, RAB18, RAB22A, RAB2B, RAB34, RAB3GAP2, RAB4B, RAB5B, RAB6A, RABEP1, RABEP2, RABGAP1L, RABGEF1, RABGGTA, RACK1, RAD21, RAD23B, RAD50, RAI14, RALGAPA1, RALGAPA2, RALGAPB, RANBP10, RANBP2, RAP1GDS1, RAPGEF2, RAPGEF6, RARG, RARS2, RASIP1, RASL12, RASSF2, RBBP4, RBBP7, RBKS, RBM10, RBM12, RBM15B, RBM17, RBM19, RBM39, RBPJ, RCC2, RCN1, RCN3, RELCH, RELN, RFC3, RFX1, RFX5, RHOG, RICTOR, RIGI, RILP, RING1, RIPOR1, RIT1, RMND5A, RNF114, RNF13, RNF40, RNMT, RNPC3, ROBO1, ROCK2, ROGDI, RPA1, RPA2, RPE, RPL10A, RPL12, RPL14, RPL18, RPL27, RPL3, RPL35A, RPL36, RPL7, RPL9, RPLP0, RPN1, RPN2, RPS14, RPS15, RPS15A, RPS16, RPS17, RPS18, RPS3, RPS3A, RPS6, RPS6KA3, RPS6KA4, RPS6KA5, RPS6KB2, RPS6KC1, RPSA, RRAS2, RRM2B, RRP1, RRP12, RTCB, RTF1, RTN3, RTN4IP1, RTRAF, RTTN, RUFY2, RUFY3, RUVBL2, RXRB, S100A11, S100B, SAA1, SAC3D1, SACS, SAE1, SAFB, SAMHD1, SAMM50, SAMTOR, SARDH, SARNP, SARS2, SART1, SART3, SAT2, SAV1, SBDS, SBF1, SBF2, SBNO1, SCAMP3, SCAPER, SCGB1D2, SCYL1, SDF2, SDHA, SEC14L1, SEC23A, SEC23B, SEC23IP, SEC24D, SEC61A1, SECISBP2, SEL1L, SELENOO, SENP3, SEPHS2, SEPTIN1, SEPTIN2, SEPTIN3, SEPTIN5, SEPTIN8, SEPTIN9, SERBP1, SERPINB10, SESTD1, SET, SETD2, SETD3, SETD7, SF3A1, SF3A3, SF3B1, SF3B2, SF3B3, SFPQ, SFRP1, SFXN1, SFXN2, SGCB, SH3BGR, SH3BP1, SH3BP5, SH3GLB2, SH3KBP1, SIGLEC1, SIK3, SIN3A, SIPA1, SIPA1L1, SIPA1L3, SIRT3, SKIC2, SKIC3, SKIC8, SKP1, SLC12A4, SLC2A4, SLC30A1, SLC30A9, SLC33A1, SLC4A2, SLC9A6, SLIT2, SLIT3, SLK, SLU7, SMAD2, SMARCB1, SMARCC2, SMARCD2, SMC2, SMC3, SMCHD1, SMCR8, SMG1, SMG6, SMG8, SMG9, SMPDL3A, SMUG1, SMURF2, SNCG, SND1, SNIP1, SNRK, SNRNP200, SNRNP40, SNRNP70, SNRPA1, SNRPD1, SNX1, SNX14, SNX18, SNX2, SNX24, SNX30, SNX33, SNX4, SNX5, SNX6, SNX7, SORBS1, SORBS2, SORT1, SOS1, SPAG9, SPAST, SPATS2L, SPEN, SPG21, SPON1, SPP1, SPRYD7, SPTAN1, SPTBN1, SPTLC1, SRCAP, SREK1, SRGAP3, SRP54, SRP68, SRP72, SRPK1, SRPRA, SRPRB, SRPX2, SRRM2, SRRT, SRSF1, SRSF3, SSH3, ST13, ST3GAL1, STAB1, STAG1, STAG2, STAM, STAT1, STAT3, STAU1, STK25, STK38L, STRAP, STRN, STRN4, STT3B, STX12, STX1B, STX5, STXBP1, STXBP3, STXBP5, SUB1, SUCLA2, SUCLG2, SUCO, SUDS3, SUPT5H, SUPT6H, SURF2, SWAP70, SYDE1, SYMPK, SYNC, SYNCRIP, SYNE1, SYNE2, SYNJ1, SYNM, SYNRG, SYT7, TAB1, TACC1, TADA1, TAF2, TAF5L, TAF7, TANC2, TAPT1, TARS1, TASOR, TBC1D1, TBC1D23, TBC1D5, TBC1D8B, TBC1D9B, TBCK, TBK1, TBL2, TCEA1, TCEA3, TCF20, TDRD7, TEAD1, TECTA, TENM3, TENT4B, TENT5A, TEP1, TERF2, TES, TESK2, TFG, TFIP11, TFRC, TGFBI, TGFBR2, TGFBRAP1, TGM1, TGM2, THBS3, THBS4, THOC1, THOC2, THOC5, THUMPD1, TIMM21, TIMM44, TIMM9, TIMP3, TJP1, TJP2, TLN2, TLR4, TM9SF3, TM9SF4, TMBIM6, TMCC3, TMED10, TMED2, TMEM106A, TMEM106B, TMEM115, TMEM131, TMEM192, TMEM260, TMOD1, TMTC3, TMTC4, TNC, TNPO3, TNRC18, TNS1, TNS3, TNXB, TOLLIP, TOMM40, TOMM40L, TOP2B, TOPORS, TOR1B, TOR2A, TP53RK, TPM2, TPR, TRAF3, TRANK1, TRAPPC11, TRAPPC2L, TRAPPC8, TRAPPC9, TRIM28, TRIM3, TRIM32, TRIM33, TRIM56, TRIM68, TRIO, TRIOBP, TRIP11, TRIP12, TRMT5, TRNT1, TRPC4AP, TRPC5, TRRAP, TSC1, TSC2, TSN, TTC13, TTC21B, TTC28, TTC7B, TUBB8, TUBGCP2, TUSC2, TUT4, TUT7, TWF1, TXLNA, TXNDC5, TXNDC9, TXNIP, U2AF1, UBA2, UBA3, UBE2A, UBE2Z, UBE4A, UBE4B, UBFD1, UBR1, UBR2, UBR3, UBR5, UBTD1, UBTF, UBXN6, UBXN7, UCHL1, UCHL3, UCK2, UFL1, UFSP2, UGGT1, UGP2, ULK3, UMPS, UPF1, UPF2, UPRT, UQCC1, UQCRC2, USB1, USE1, USP3, USP47, USP48, USP7, USP9X, UTP11, UTP4, UTRN, UTS2, UVRAG, UXS1, VAMP3, VAMP4, VANGL1, VARS2, VAT1, VAV2, VAV3, VBP1, VCAM1, VCAN, VCL, VCPIP1, VDAC1, VDAC2, VEGFA, VIM, VIRMA, VLDLR, VMA12, VPS11, VPS13C, VPS13D, VPS26A, VPS28, VPS33A, VPS33B, VPS35, VPS35L, VPS39, VPS45, VPS4A, VPS52, VPS54, VRK2, VTA1, VTI1A, VWA8, WASF3, WASHC1, WASHC4, WASHC5, WDFY2, WDFY3, WDR12, WDR19, WDR33, WDR36, WDR7, WEE1, WNK1, WWC3, XAB2, XIAP, XPOT, XRCC5, XRN1, XRN2, YARS1, YLPM1, YME1L1, YPEL5, YTHDC2, ZAP70, ZBTB11, ZBTB35, ZBTB43, ZC3H7B, ZCCHC8, ZDHHC3, ZEB2, ZFPL1, ZFR, ZFYVE1, ZFYVE19, ZHX3, ZMIZ1, ZNF143, ZNF280D, ZNF311, ZNF326, ZNF507, ZNF521, ZNF587B, ZNFX1
Column: ao3c07098_si_004.xlsx-10_Figure_4a_Venndiagram_areas-Only_pRC

Genes (17): ADAMTS13, ADCY7, ANXA8, C1GALT1, CHST15, COL5A1, COL5A3, F7, GAS6, JAK2, NBEAL2, PDGFRA, PIK3CG, PPP1R16B, RBM15, SERPINB12, SLCO2B1
Column: ao3c07098_si_005.xlsx-Thrombosis-proID

Genes (95): ABCD1, ADAMTS5, ADCY7, ALOX15, ARRB2, ATG16L1, ATP8B1, BIRC2, BMAL1, C9orf72, CACTIN, CAMK4, CARD9, CASP1, CASP8, CCDC88B, CD163, CDK5, CGAS, CHI3L1, CHST2, CLCA1, COP1, CSF1R, CTSL, CYLD, DAGLA, DPEP2, FEM1A, GBP5, GDF5, GPS2, GSDME, HDAC3, HDAC5, HDAC7, HPGD, ICOSLG, IFIH1, IL6ST, IRF5, LPAR1, LURAP1, MALT1, MAP2K4, MAPK12, MAPKAPK3, MGAT5, MYD88, N4BP1, NDST1, NFKB2, NFKBIA, NR3C1, NR4A3, OTUD4, OTULIN, PARP14, PDGFC, PER1, PIK3AP1, PIK3CG, PLA2G7, PLPP3, PPARG, PRKD1, PSTPIP1, PTK2B, PTPN2, RARS1, RBCK1, RC3H2, REL, RELB, RHBDF1, RNF31, RO60, RORA, RPS6KA4, RPS6KA5, SAAL1, SAMD9, SCN9A, SELPLG, TAX1BP1, TBC1D23, TEK, THNSL2, TLR2, TLR4, TMEM106A, TNFAIP6, TSC22D3, VCAM1, XIAP
Column: ao3c07098_si_005.xlsx-Inflammation-proID

Genes (6): ANXA8, EPHB2, F7, P2RY12, SERPINB12, XXYLT1
Column: ao3c07098_si_005.xlsx-Coagulation-proID

Genes (24): ADAM15, ALOX15, CASP8, DNAJC8, FCGR3A, FCGR3B, HAPLN1, IRAG1, ITGA4, LRP6, MAPK8IP3, P2RY12, PDGFRA, PF4, PIK3CG, PTGIS, RAB4A, RAB4B, RANBP9, S100B, TIMM13, TRIM16, WDFY3, WDR81
Column: ao3c07098_si_005.xlsx-Aggregation-proID

Genes (36): ADAM17, ADAMTS13, ALOX15, BLOC1S1, BLOC1S2, CBLB, ENPP2, ENPP6, EPHB2, FYB1, GAS6, HPS5, IFT20, IRAG1, NBEAL2, NOS3, P2RY12, PDGFRA, PF4, PIK3CG, PIKFYVE, PLA2G7, PRR5, PTGIS, PTPN2, RAB4A, RAB4B, RANBP10, RGS14, SCIN, SEPTIN5, SEPTIN8, SH2B1, SMPD2, SNAPIN, ST3GAL4
Column: ao3c07098_si_005.xlsx-Platelet-proID

Genes (10): CD55, CFHR1, CFP, CRP, DDX42, MBL2, MOV10, MTHFD1L, PIK3AP1, VSIG4
Column: ao3c07098_si_005.xlsx-Complement-proID

Genes (9): ALOX15, IRAG1, P2RY12, PDGFRA, PF4, PIK3CG, PTGIS, RAB4A, RAB4B
Column: ao3c07098_si_005.xlsx-aggrPlat-proID

Paper: PMC10993322 (part 2 of 2)
